Paper: PMC10733353
Source: Rummagene, which extracts columns of genes from supplementary tables. Genes are given as human symbols even where the study used another organism, and not in the table's order.

Column: 41419_2023_6357_MOESM9_ESM.xlsx-Sheet1-Detector_name_1
Caption: rt_PCR
Genes (8): MSMO1, LSS, CYP51A1, NSDHL, DHCR7, TM7SF2, SQLE, DHCR24

Column: 41419_2023_6357_MOESM9_ESM.xlsx-Foglio1-Unnamed_1
Caption: rt_PCR
Genes (17): TM7SF2, DHCR7, MVK, SQLE, DHCR24, MVD, ACAT2, FDPS, FDFT1, CYP51A1, NSDHL, LSS, HMGCR, PMVK, HMGCS1, MSMO1, IDI1
